Paper: PMC3997986
Source: Rummagene, which extracts columns of genes from supplementary tables. Genes are given as human symbols even where the study used another organism, and not in the table's order.

Column: OMCL2014-927619.pdf-7-CHEK2
Genes (10): BCL2, BID, CASP6, CASP8, CDC25A, CDC25C, DFFA, FECH, HSPA5, IGF1R

Column: OMCL2014-927619.pdf-8-HBE1
Genes (12): ACIN1, BACH2, CXCL2, CXCL3, CXCL8, EGR1, FOXP1, IFI16, NFE2, NFYA, NUP85, TUBB1
